Gene lists read by software from the paper's tables and supplementary files (Rummagene). Names were converted to human gene symbols, whatever the organism studied; row order is not kept.

Genes (12): DSG1 PPIL4 SPINK5 SERPINC1 CA3 HPX FGA RPL19 MYOT TNC ARSF HTRA1
Column: 12864_2018_Article_5102.nxml--Gene_Title
Caption: (Bio-Rad) and CFX96TM Real-Time PCR Detection System (Bio-Rad). The reaction mix contained diluted cDNA, **1**  List of primers for genes used in q-PCR analysis to validate RNA-seq dataMYOTDSG1CA3SPINK5SERPINC118SRPL19PPIL4ARSFFGAHPXHTRA1TNC

Paper: PMC6173930
